Paper: PMC11373837
Gene lists read by software from the paper's tables and supplementary files (Rummagene). Names were converted to human gene symbols, whatever the organism studied; row order is not kept.

Column: pntd.0011887.s001.pdf-1-; pntd.0011887.s001.pdf-4-
Genes (8): RPS15, RPS19, RPS13, RPS17, RPS21, RPS20, RPS18, RPS16
